Paper: PMC6818537
Source: Rummagene, which extracts columns of genes from supplementary tables. Genes are given as human symbols even where the study used another organism, and not in the table's order.

Column: JCSM-10-1116-s001.docx-0-Supplementary_Table_1_Panel_of_fluorochrome-conjugated_antibodies_for_flow_cytometry_1
Caption: min at 4 °C. The fluorochrome‐conjugated antibodies from the macrophage panel (Supporting Information, Table **S1**)  Table S1 Panel of fluorochrome‐conjugated antibodies for flow cytometry  Click here for additional data file
Genes (6): CCR7, CD14, CD86, CXCR4, MRC1, PTPRC

Column: JCSM-10-1116.nxml--pg_mg_total_protein
Caption: growth factors and differentiation factors in the colon of patients is shown in Table **3**  Protein expression of growth and differentiation factors and chemokines in the colon (whole tissue samples)Growth and differentiation factorsEGFG‐CSFGM‐CSFVEGFChemokinesEotaxinCCL2CCL3CCL4CCL5
Genes (6): CCL2, CCL3, CCL4, CCL5, EGF, VEGFA
